Gene lists read by software from the paper's tables and supplementary files (Rummagene). Names were converted to human gene symbols, whatever the organism studied; row order is not kept.

Genes (1021): ABAT ABCA1 ABCA3 ABCC2 ABCD3 ABCD4 ABCG1 ABR ACER2 ACOT11 ACOT7 ACSL1 ACSL3 ACTN1 ACYP2 ADAM12 ADAM8 ADCY9 ADGRG1 ADGRG6 ADH7 ADORA2B AFF1 AGAP1 AGO2 AGRN AHCYL2 AHNAK AKAP12 AKAP13 AKR1B1 AKR1B10 AKT2 AKTIP ALCAM ALDH1A3 ALDH4A1 ALDH7A1 ALG5 AMIGO2 AMOT AMOTL2 ANK3 ANKFY1 ANKH ANKRA2 ANKRD2 ANKRD46 ANO1 ANTXR1 ANXA11 AOPEP APBB2 APP AQP3 ARAP3 ARHGDIB ARHGEF16 ARHGEF7 ARID5B ARL4D ARL8B ARPP19 ARVCF ASAP1 ASAP2 ASB6 ASPRV1 ASS1 ATAD1 ATE1 ATF3 ATG4A ATN1 ATP10D ATP1B1 ATP5MG ATP6V0A1 ATP6V1C2 ATP6V1E1 AXL B4GALT4 BAG5 BAIAP2 BASP1 BAX BBOX1 BBX BCAR1 BCAR3 BCAS4 BCKDHA BCL11A BCL2L1 BCL3 BCL7A BHLHE40 BIRC3 BMAL1 BMP7 BNC1 BORA BPGM BTBD2 BTG2 C2CD2 C3orf52 CA12 CADM4 CALD1 CAMK1D CAMK2B CAMK2G CAMSAP1 CAPN1 CARD10 CARD19 CARS1 CASQ2 CAV1 CAV2 CAVIN1 CBL CBLC CBX5 CCN1 CCN4 CCNF CCNG1 CD109 CD200 CD44 CD46 CD82 CD99L2 CDC25C CDC42EP1 CDC42EP3 CDC7 CDCA7 CDH3 CDH4 CDKN1A CDKN2D CDS1 CEBPA CEBPG CELSR2 CENPA CENPU CES2 CFAP20 CFLAR CHD3 CHRNB1 CHST15 CHST3 CIDEA CIDEB CISH CKAP2 CKB CLCA2 CLDN4 CLTB COBL COL16A1 COL18A1 COL4A2 COL7A1 COLGALT1 COQ4 CORO1C CPT2 CPVL CRAT CREB3L2 CRIP1 CRY1 CSF1 CSF2 CSF3 CSNK1G1 CSRP1 CSRP2 CTBP1 CTDSPL CTNNAL1 CTNND1 CTSH CXCL2 CYP4F3 DAAM1 DAP DAPP1 DCAF8 DCPS DDB2 DDHD1 DDHD2 DDR1 DDX11 DDX49 DDX52 DDX59 DEDD2 DEGS2 DENND2B DFFB DGKA DGLUCY DHX32 DLG5 DMTN DNM1L DNMT1 DNPH1 DOCK1 DOLPP1 DPP8 DRAM1 DSC2 DSC3 DSP DST DTNB DUOX1 DUSP14 DUSP6 DUSP7 DYRK1A DYRK3 E2F3 ECI2 ECM1 EDC4 EDEM1 EDN2 EFCAB11 EFEMP1 EFHD2 EFNA1 EFNB1 EFNB2 EGFR EGR1 EHD1 EHD2 EHD4 EHF EIF2S1 EIF3G EIF4E3 ELF3 ELOVL6 EMB EMC3 EMC7 EMP2 ENAH ENC1 ENDOD1 EP400 EPAS1 EPB41L1 EPB41L2 EPB41L5 EPHA2 EPN3 EPPK1 EPS15L1 EPS8 ERAL1 ERBB3 ERC1 EREG ERF ERO1B ERRFI1 ESRP1 ETNK2 ETS1 ETV4 EVL EXOC3 EXOC4 EXOSC4 EXOSC7 EXPH5 EXTL3 EZH2 EZR F2R FABP4 FABP5 FADS1 FAH FAM110A FAM162A FAM234B FANCE FANCI FARP1 FAS FAT2 FBLIM1 FBLN1 FBN2 FBP2 FBXW7 FDXR FEM1B FERMT1 FEZ1 FGFBP1 FGFR2 FGFR3 FHL2 FHOD3 FJX1 FLNA FLNB FLOT2 FLRT2 FNDC3A FOLR1 FOSL1 FOXN3 FOXO1 FOXO3 FRMD4B FRMD8 FRY FSCN1 FTL FUBP3 FUCA1 FXYD2 FXYD3 FXYD5 FZD6 GAA GABPB1 GADD45A GAK GALNT10 GAS6 GAS7 GATB GATC GBE1 GCOM1 GGA2 GGACT GINS2 GJB5 GLG1 GLIS2 GMNN GMPR GNA12 GNA15 GNAI2 GNAL GNAQ GNG12 GNPTAB GNS GOLGA4 GPBP1L1 GPC1 GPC6 GPD1L GPR87 GRAMD4 GRB10 GRB7 GRINA GRK2 GRK5 GRK6 GRN GRPEL2 GSDMA GSDMC GSE1 GSR GTPBP1 GYS1 HADHB HAS3 HAUS4 HDLBP HERPUD1 HEXIM1 HIPK2 HIVEP2 HJURP HK1 HM13 HOMER2 HOMER3 HOXC13 HPCAL1 HRAS HRNR HS6ST1 HSD17B12 HSF2BP HTRA1 HTT IDH3G IFI16 IFNGR2 IGFBP2 IGSF9 IL1A IL1B IL4R IL6R INHBA INPP5D INSIG2 INTS7 IP6K2 IQSEC1 IRF1 IRF6 IRS2 ISYNA1 ITGA10 ITGA3 ITGA6 ITGB2 ITGB4 ITGB5 ITGB6 ITPK1 ITPKB ITPR3 JAG1 JAG2 JUP KATNB1 KCNG1 KCTD1 KCTD12 KCTD15 KCTD20 KDM3A KDM4B KDM6A KIAA0930 KIF13A KIF23 KIFC3 KLF3 KLHL2 KRT1 KRT14 KRT15 KRT16 KRT17 KRT7 KRT8 KRT80 LAD1 LAMA3 LAMB1 LAMB3 LAMC2 LAMP1 LAPTM5 LASP1 LBH LBR LCE1B LDLRAP1 LGALS3BP LGR4 LIF LIMA1 LIMK2 LIPG LLGL2 LNX1 LOXL1 LPIN1 LPP LPXN LRIG1 LRP1 LRP4 LRPAP1 LRRC1 LRRC8C LRRK1 LSM6 LTB4R LTBP1 LTBP2 LUZP1 LY6E LYPD3 LYST MAD1L1 MANBA MAP2 MAP2K3 MAP3K20 MAP3K6 MAP3K9 MAP4K3 MAP7 MAPK6 MAPKBP1 MARF1 MARK4 MAX MBNL2 MBP MCM5 ME1 MEAK7 MED16 MED24 MED4 MET METTL8 MFAP5 MFSD6 MGRN1 MICAL2 MICALL1 MINDY3 MLXIP MMAB MMP10 MMP14 MMP28 MOCOS MPHOSPH9 MRPL1 MS4A10 MSH2 MT1E MTHFD2 MTMR1 MTSS1 MTUS1 MXD1 MYBBP1A MYO10 MYO1D MYO5A NACC2 NASP NAV2 NCAPD2 NCK2 NCOA3 NCOA4 NCOR2 NDE1 NDUFV1 NEBL NECTIN1 NEDD4 NEDD4L NF2 NFIB NFYC NGF NGLY1 NHLRC2 NID1 NINJ1 NKAIN1 NMRK1 NOP53 NPC1 NPNT NRBP2 NRG2 NRP1 NRP2 NSD2 NT5C2 NT5DC2 NUCKS1 NUMA1 NUP93 NUPR1 NXN OAS3 OLR1 ORC1 ORMDL3 OSBP2 OSBPL2 OSBPL8 OSMR OSTF1 P3H4 PA2G4 PACSIN2 PAK6 PALLD PALMD PANK1 PANX1 PARD3 PARD6B PARD6G PARN PARP12 PATZ1 PBX3 PC PCBP3 PCBP4 PCCA PCDH7 PCDH9 PDCD4 PDGFC PDIA6 PDPK1 PDPN PDSS2 PEA15 PEMT PFKFB3 PFKP PGAP4 PGPEP1 PHC2 PHGDH PHTF2 PI4K2A PIK3C2B PITPNC1 PITPNM1 PITPNM2 PKP2 PKP3 PKP4 PLAAT3 PLAT PLAU PLD1 PLD3 PLEK2 PLEKHA5 PLEKHA7 PLEKHG3 PLK2 PLK3 PLOD1 PLXNA1 PLXNA2 PMAIP1 PMEPA1 PMM1 PNPLA3 POGLUT1 POLDIP3 POLR1G POU3F1 PPDPF PPFIBP2 PPL PPM1D PPP1R14C PPP2R3A PPP5C PRC1 PRDM1 PRDM5 PRIM2 PRKAB1 PRKCZ PRKD2 PRNP PROCR PROM2 PROS1 PRXL2A PSAP PSAT1 PSMD3 PSPH PSRC1 PSTPIP2 PTBP1 PTCH1 PTDSS2 PTEN PTGFRN PTGS2 PTK2B PTPN1 PTPN13 PTPRE PTPRF PTTG1 PTTG1IP PUS1 PXN PYCARD PYGL RAB38 RACGAP1 RALA RALBP1 RANGAP1 RAP2B RAPGEF3 RARG RASL11B RBFOX2 RBM47 RBMS1 RBP2 RBPMS RCAN1 RCOR3 REEP4 RELL1 RFC3 RGS16 RGS20 RGS3 RHOB RHOC RIN1 RIN2 RIOK3 RIPK4 RIPOR1 RNF141 RNF19B RNF220 RNF38 ROBO1 RPS27L RPS6KA1 RPS6KC1 RRAS2 RRM2 RRP12 RTKN RUNX1 RUNX2 RXRA RYK S100A14 S100A2 SAE1 SAMD4A SAMD8 SAV1 SCHIP1 SCMH1 SCNN1B SDC1 SEC14L1 SEC14L2 SEC61A1 SEL1L SEMA3C SEMA3F SERPINB11 SERPINB13 SERPINB3 SERPINB5 SERPINE1 SERPINF1 SESN1 SFMBT2 SFN SFRP1 SGK1 SGMS1 SH3BGRL3 SH3BP4 SH3BP5 SH3GLB2 SH3TC1 SHMT2 SIKE1 SIRPA SIVA1 SLC12A4 SLC1A4 SLC1A5 SLC20A1 SLC22A23 SLC23A2 SLC27A2 SLC27A4 SLC29A1 SLC2A1 SLC2A4RG SLC2A9 SLC35A2 SLC35D1 SLC38A2 SLC39A6 SLC41A3 SLC44A1 SLC48A1 SLC5A1 SLC5A3 SLC6A6 SLC7A11 SLC7A5 SLC7A6 SLC9A1 SLC9A8 SLCO4A1 SLIT2 SMAD3 SMAD5 SMAD7 SMARCA2 SMARCB1 SMG5 SMPDL3A SMTN SMYD2 SNCA SNX27 SOCS3 SORBS1 SORCS2 SORL1 SORT1 SOX15 SPAG9 SPARC SPATS2 SPATS2L SPINT2 SPNS2 SPRED2 SPRR1A SPRY4 SPSB1 SREBF2 SREK1IP1 SRF SRGAP3 SS18L1 SSH1 ST3GAL3 ST3GAL5 ST6GAL1 ST6GALNAC2 STARD4 STAT1 STAT3 STAU2 STC2 STIM1 STK10 STK17A STK24 STK39 STOM STX6 STXBP1 SUGCT SULT1A1 SUPT4H1 SURF4 SWAP70 SYNE2 SYNJ2 SYNRG SYT8 SYTL1 TACC2 TACC3 TAF11 TAGLN2 TBC1D2 TBC1D8 TBCD TBL1XR1 TCF25 TEAD3 TEAD4 TEF TES TFAM TGFA TGFB1 TGFB3 TGFBI THBS1 TIMM22 TIMP3 TIPIN TJAP1 TJP2 TK2 TKT TLCD3A TMCC1 TMEM131L TMEM135 TMEM216 TMEM254 TMEM267 TMEM268 TMEM40 TMEM45A TMIGD1 TNC TNFAIP2 TNFRSF10B TNFRSF10C TNFRSF1A TNFSF9 TNIP1 TNK2 TNKS2 TNNT2 TNS3 TNS4 TOP1 TOP1MT TP53I3 TP63 TP73 TPM1 TPM4 TPST1 TRAF3IP2 TRAF4 TREX2 TRIAP1 TRIM29 TRIM38 TRIP12 TRIP13 TRPV4 TSC2 TSKU TSPAN1 TSPAN14 TTLL1 TULP4 TXLNA TXN2 TXNDC17 TXNDC5 TXNIP TXNRD1 TYMS TYW1 UAP1 UBE2D2 UBE2F UBE4A UBL3 UBQLN2 UBR1 UCK2 ULBP2 ULK1 ULK2 UNC5B UPP1 UQCC1 USP2 USP4 UST UTP25 VANGL1 VAV3 VDR VGLL4 VPS33B VRK1 VSNL1 WARS1 WASL WDR1 WNT4 WNT7A WNT7B WWC1 WWP1 WWTR1 XDH XPC XPNPEP1 XPO6 YIPF3 YKT6 YWHAG ZCCHC3 ZCCHC8 ZDHHC14 ZDHHC3 ZDHHC7 ZMAT3 ZMAT5 ZMIZ2 ZMYND8 ZNF12 ZNF217 ZNF219 ZNF281 ZNF304 ZNF385A ZNF394 ZNF704 ZNRF2
Column: supp_gks389_nar-00712-v-2012-File014.xlsx-genes-Common_elements_in_List_1_6171_and_1mb
Caption: Supplementary Data

Genes (184): ABHD6 ACP2 ACTA2 ACTG2 ADISSP AGRP AIFM1 ARHGEF4 ATG9A ATP5F1D AURKA AUTS2 BUB1B C1orf50 CASC3 CASP3 CASTOR2 CCDC12 CD68 CDHR1 CDK2AP2 CDS2 CDT1 CENPT CEP85 CHAF1A CIB2 CIT CLBA1 COBLL1 COMMD9 CRIP2 CYP2S1 CYSTM1 DCTN2 DCXR DESI1 DHRS1 DMPK DMXL1 DNAAF1 DNAJB1 DPY30 DUSP3 EIF4A1 ESS2 EXOSC8 F12 FADS2 FAM107B FAM222B FASTKD4 FCMR FEN1 FKBP10 FLVCR2 FSTL3 GALT GEMIN4 GET3 GJB4 GPAA1 GRAMD2B GSTZ1 H2BC9 H4C8 HAGH HAUS7 HIGD1A HMMR HNRNPDL HR ICAM1 IER5 IFFO2 IL36B INAVA IP6K1 IQCE IRGQ ISG15 ISG20 ITGA5 ITGB3BP JMJD6 KAT2A KCNN4 KCTD11 KEAP1 KIF18B KLHDC8A KLK6 KRT13 KRT77 LACTB LCE1D LIN9 LRATD1 LSM14B LTB4R2 LYNX1 MCM4 MDC1 MISP MLH1 MLLT11 MOB2 MORN4 MRM3 NDRG2 NEMP1 NKIRAS2 NLE1 NMI NMT1 NUDCD3 NUDT14 NUTF2 OPLAH PBXIP1 PCBP2 PCDHGC4 PEX16 PHF20 PKMYT1 PLA2G15 PLAAT2 PLAUR PML POLR2J POLR3G PPRC1 PRR11 PRUNE1 PUS10 PXMP2 RAB11FIP5 RAB15 RABGAP1L RB1 RER1 RETREG3 RNASEH2A RPL10 S100A3 S100A4 SACK1F SACK1G SAR1A SENP3 SETD4 SF3B6 SHC1 SLC26A2 SLC29A2 SOWAHC SPACA9 STK16 STMN1 SUN2 SYNGR1 SZRD1 TAF15 TEAD2 TGFB1I1 TGM1 TIPE1 TK1 TM7SF2 TMEM140 TMEM230 TMF1 TNFRSF18 TRAIP TRMT61B TUBA4A TUBB U2AF2 UBAP2L UBTD1 VPS28 YARS1 ZGPAT ZWILCH
Column: supp_gks389_nar-00712-v-2012-File014.xlsx-genes-Common_elements_in_List_1_and_6171
Caption: Supplementary Data

Genes (172): ABR ACOT7 ACSL1 ACTA2 ADORA2B AKTIP ALDH1A3 ALDH4A1 AQP3 ASS1 ATP6V0A1 BMAL1 BNC1 BTG2 BUB1B C3orf52 CA12 CAV1 CCN1 CCNF CENPA CKB CLCA2 COL4A2 CREB3L2 CRY1 CSNK1G1 CSRP2 CTDSPL DENND2B DGKA DNPH1 DSC3 DST DUSP3 DUSP6 DUSP7 EFNB1 EFNB2 ERC1 ETV4 FABP5 FANCI FAS FBLN1 FBXW7 FEN1 FGFR2 FGFR3 FJX1 FLOT2 FOXO3 FRMD4B FXYD3 FZD6 GAA GADD45A GBE1 GNA15 GRAMD2B HIPK2 HMMR HOMER2 HRAS IL1A IL6R INPP5D IRF6 ISG15 ITGA6 ITGB4 ITGB6 ITPKB KCNN4 KIF23 LAMA3 LAMB3 LPIN1 LRP1 LRRC1 LTB4R MARK4 MBP ME1 MFSD6 MLH1 MYO1D NACC2 NCAPD2 NEDD4L NT5C2 NUPR1 NXN OPLAH PA2G4 PC PCCA PFKP PLAU PLD3 PLEK2 PMEPA1 PML POLR3G PPL PRNP PROS1 PSTPIP2 PTEN PTGS2 PTTG1IP RACGAP1 RB1 RCAN1 RGS3 RIN1 RIN2 RNF19B ROBO1 S100A4 SCMH1 SEC14L1 SEC14L2 SERPINE1 SESN1 SFN SFRP1 SHMT2 SLC1A4 SLC20A1 SLC23A2 SLC2A1 SLC2A9 SLC35D1 SLC7A5 SMARCA2 SMPDL3A SORL1 SORT1 SOWAHC SOX15 STMN1 STOM STX6 TACC3 TBC1D8 TBL1XR1 TEAD4 TES TGFA TGFB1 TGFB1I1 TGFBI THBS1 TIMP3 TM7SF2 TNC TNFSF9 TNIP1 TNK2 TP63 TPM1 TRAF4 TRIP13 TXNRD1 UCK2 VANGL1 VDR VSNL1 WASL XDH ZWILCH
Column: supp_gks389_nar-00712-v-2012-File016.xlsx-174_genelist-Gene_Symbol; supp_gks389_nar-00712-v-2012-File016.xlsx-MK_filtered_174-hgGene_Symbol; supp_gks389_nar-00712-v-2012-File016.xlsx-MCF10A_filtered_174-Gene_Symbol
Caption: Supplementary Data

Genes (1205): ABAT ABCA1 ABCA3 ABCC2 ABCD3 ABCD4 ABCG1 ABHD6 ABR ACER2 ACOT11 ACOT7 ACP2 ACSL1 ACSL3 ACTA2 ACTG2 ACTN1 ACYP2 ADAM12 ADAM8 ADCY9 ADGRG1 ADGRG6 ADH7 ADISSP ADORA2B AFF1 AGAP1 AGO2 AGRN AGRP AHCYL2 AHNAK AIFM1 AKAP12 AKAP13 AKR1B1 AKR1B10 AKT2 AKTIP ALCAM ALDH1A3 ALDH4A1 ALDH7A1 ALG5 AMIGO2 AMOT AMOTL2 ANK3 ANKFY1 ANKH ANKRA2 ANKRD2 ANKRD46 ANO1 ANTXR1 ANXA11 AOPEP APBB2 APP AQP3 ARAP3 ARHGDIB ARHGEF16 ARHGEF4 ARHGEF7 ARID5B ARL4D ARL8B ARPP19 ARVCF ASAP1 ASAP2 ASB6 ASPRV1 ASS1 ATAD1 ATE1 ATF3 ATG4A ATG9A ATN1 ATP10D ATP1B1 ATP5F1D ATP5MG ATP6V0A1 ATP6V1C2 ATP6V1E1 AURKA AUTS2 AXL B4GALT4 BAG5 BAIAP2 BASP1 BAX BBOX1 BBX BCAR1 BCAR3 BCAS4 BCKDHA BCL11A BCL2L1 BCL3 BCL7A BHLHE40 BIRC3 BMAL1 BMP7 BNC1 BORA BPGM BTBD2 BTG2 BUB1B C1orf50 C2CD2 C3orf52 CA12 CADM4 CALD1 CAMK1D CAMK2B CAMK2G CAMSAP1 CAPN1 CARD10 CARD19 CARS1 CASC3 CASP3 CASQ2 CASTOR2 CAV1 CAV2 CAVIN1 CBL CBLC CBX5 CCDC12 CCN1 CCN4 CCNF CCNG1 CD109 CD200 CD44 CD46 CD68 CD82 CD99L2 CDC25C CDC42EP1 CDC42EP3 CDC7 CDCA7 CDH3 CDH4 CDHR1 CDK2AP2 CDKN1A CDKN2D CDS1 CDS2 CDT1 CEBPA CEBPG CELSR2 CENPA CENPT CENPU CEP85 CES2 CFAP20 CFLAR CHAF1A CHD3 CHRNB1 CHST15 CHST3 CIB2 CIDEA CIDEB CISH CIT CKAP2 CKB CLBA1 CLCA2 CLDN4 CLTB COBL COBLL1 COL16A1 COL18A1 COL4A2 COL7A1 COLGALT1 COMMD9 COQ4 CORO1C CPT2 CPVL CRAT CREB3L2 CRIP1 CRIP2 CRY1 CSF1 CSF2 CSF3 CSNK1G1 CSRP1 CSRP2 CTBP1 CTDSPL CTNNAL1 CTNND1 CTSH CXCL2 CYP2S1 CYP4F3 CYSTM1 DAAM1 DAP DAPP1 DCAF8 DCPS DCTN2 DCXR DDB2 DDHD1 DDHD2 DDR1 DDX11 DDX49 DDX52 DDX59 DEDD2 DEGS2 DENND2B DESI1 DFFB DGKA DGLUCY DHRS1 DHX32 DLG5 DMPK DMTN DMXL1 DNAAF1 DNAJB1 DNM1L DNMT1 DNPH1 DOCK1 DOLPP1 DPP8 DPY30 DRAM1 DSC2 DSC3 DSP DST DTNB DUOX1 DUSP14 DUSP3 DUSP6 DUSP7 DYRK1A DYRK3 E2F3 ECI2 ECM1 EDC4 EDEM1 EDN2 EFCAB11 EFEMP1 EFHD2 EFNA1 EFNB1 EFNB2 EGFR EGR1 EHD1 EHD2 EHD4 EHF EIF2S1 EIF3G EIF4A1 EIF4E3 ELF3 ELOVL6 EMB EMC3 EMC7 EMP2 ENAH ENC1 ENDOD1 EP400 EPAS1 EPB41L1 EPB41L2 EPB41L5 EPHA2 EPN3 EPPK1 EPS15L1 EPS8 ERAL1 ERBB3 ERC1 EREG ERF ERO1B ERRFI1 ESRP1 ESS2 ETNK2 ETS1 ETV4 EVL EXOC3 EXOC4 EXOSC4 EXOSC7 EXOSC8 EXPH5 EXTL3 EZH2 EZR F12 F2R FABP4 FABP5 FADS1 FADS2 FAH FAM107B FAM110A FAM162A FAM222B FAM234B FANCE FANCI FARP1 FAS FASTKD4 FAT2 FBLIM1 FBLN1 FBN2 FBP2 FBXW7 FCMR FDXR FEM1B FEN1 FERMT1 FEZ1 FGFBP1 FGFR2 FGFR3 FHL2 FHOD3 FJX1 FKBP10 FLNA FLNB FLOT2 FLRT2 FLVCR2 FNDC3A FOLR1 FOSL1 FOXN3 FOXO1 FOXO3 FRMD4B FRMD8 FRY FSCN1 FSTL3 FTL FUBP3 FUCA1 FXYD2 FXYD3 FXYD5 FZD6 GAA GABPB1 GADD45A GAK GALNT10 GALT GAS6 GAS7 GATB GATC GBE1 GCOM1 GEMIN4 GET3 GGA2 GGACT GINS2 GJB4 GJB5 GLG1 GLIS2 GMNN GMPR GNA12 GNA15 GNAI2 GNAL GNAQ GNG12 GNPTAB GNS GOLGA4 GPAA1 GPBP1L1 GPC1 GPC6 GPD1L GPR87 GRAMD2B GRAMD4 GRB10 GRB7 GRINA GRK2 GRK5 GRK6 GRN GRPEL2 GSDMA GSDMC GSE1 GSR GSTZ1 GTPBP1 GYS1 H2BC9 H4C8 HADHB HAGH HAS3 HAUS4 HAUS7 HDLBP HERPUD1 HEXIM1 HIGD1A HIPK2 HIVEP2 HJURP HK1 HM13 HMMR HNRNPDL HOMER2 HOMER3 HOXC13 HPCAL1 HR HRAS HRNR HS6ST1 HSD17B12 HSF2BP HTRA1 HTT ICAM1 IDH3G IER5 IFFO2 IFI16 IFNGR2 IGFBP2 IGSF9 IL1A IL1B IL36B IL4R IL6R INAVA INHBA INPP5D INSIG2 INTS7 IP6K1 IP6K2 IQCE IQSEC1 IRF1 IRF6 IRGQ IRS2 ISG15 ISG20 ISYNA1 ITGA10 ITGA3 ITGA5 ITGA6 ITGB2 ITGB3BP ITGB4 ITGB5 ITGB6 ITPK1 ITPKB ITPR3 JAG1 JAG2 JMJD6 JUP KAT2A KATNB1 KCNG1 KCNN4 KCTD1 KCTD11 KCTD12 KCTD15 KCTD20 KDM3A KDM4B KDM6A KEAP1 KIAA0930 KIF13A KIF18B KIF23 KIFC3 KLF3 KLHDC8A KLHL2 KLK6 KRT1 KRT13 KRT14 KRT15 KRT16 KRT17 KRT7 KRT77 KRT8 KRT80 LACTB LAD1 LAMA3 LAMB1 LAMB3 LAMC2 LAMP1 LAPTM5 LASP1 LBH LBR LCE1B LCE1D LDLRAP1 LGALS3BP LGR4 LIF LIMA1 LIMK2 LIN9 LIPG LLGL2 LNX1 LOXL1 LPIN1 LPP LPXN LRATD1 LRIG1 LRP1 LRP4 LRPAP1 LRRC1 LRRC8C LRRK1 LSM14B LSM6 LTB4R LTB4R2 LTBP1 LTBP2 LUZP1 LY6E LYNX1 LYPD3 LYST MAD1L1 MANBA MAP2 MAP2K3 MAP3K20 MAP3K6 MAP3K9 MAP4K3 MAP7 MAPK6 MAPKBP1 MARF1 MARK4 MAX MBNL2 MBP MCM4 MCM5 MDC1 ME1 MEAK7 MED16 MED24 MED4 MET METTL8 MFAP5 MFSD6 MGRN1 MICAL2 MICALL1 MINDY3 MISP MLH1 MLLT11 MLXIP MMAB MMP10 MMP14 MMP28 MOB2 MOCOS MORN4 MPHOSPH9 MRM3 MRPL1 MS4A10 MSH2 MT1E MTHFD2 MTMR1 MTSS1 MTUS1 MXD1 MYBBP1A MYO10 MYO1D MYO5A NACC2 NASP NAV2 NCAPD2 NCK2 NCOA3 NCOA4 NCOR2 NDE1 NDRG2 NDUFV1 NEBL NECTIN1 NEDD4 NEDD4L NEMP1 NF2 NFIB NFYC NGF NGLY1 NHLRC2 NID1 NINJ1 NKAIN1 NKIRAS2 NLE1 NMI NMRK1 NMT1 NOP53 NPC1 NPNT NRBP2 NRG2 NRP1 NRP2 NSD2 NT5C2 NT5DC2 NUCKS1 NUDCD3 NUDT14 NUMA1 NUP93 NUPR1 NUTF2 NXN OAS3 OLR1 OPLAH ORC1 ORMDL3 OSBP2 OSBPL2 OSBPL8 OSMR OSTF1 P3H4 PA2G4 PACSIN2 PAK6 PALLD PALMD PANK1 PANX1 PARD3 PARD6B PARD6G PARN PARP12 PATZ1 PBX3 PBXIP1 PC PCBP2 PCBP3 PCBP4 PCCA PCDH7 PCDH9 PCDHGC4 PDCD4 PDGFC PDIA6 PDPK1 PDPN PDSS2 PEA15 PEMT PEX16 PFKFB3 PFKP PGAP4 PGPEP1 PHC2 PHF20 PHGDH PHTF2 PI4K2A PIK3C2B PITPNC1 PITPNM1 PITPNM2 PKMYT1 PKP2 PKP3 PKP4 PLA2G15 PLAAT2 PLAAT3 PLAT PLAU PLAUR PLD1 PLD3 PLEK2 PLEKHA5 PLEKHA7 PLEKHG3 PLK2 PLK3 PLOD1 PLXNA1 PLXNA2 PMAIP1 PMEPA1 PML PMM1 PNPLA3 POGLUT1 POLDIP3 POLR1G POLR2J POLR3G POU3F1 PPDPF PPFIBP2 PPL PPM1D PPP1R14C PPP2R3A PPP5C PPRC1 PRC1 PRDM1 PRDM5 PRIM2 PRKAB1 PRKCZ PRKD2 PRNP PROCR PROM2 PROS1 PRR11 PRUNE1 PRXL2A PSAP PSAT1 PSMD3 PSPH PSRC1 PSTPIP2 PTBP1 PTCH1 PTDSS2 PTEN PTGFRN PTGS2 PTK2B PTPN1 PTPN13 PTPRE PTPRF PTTG1 PTTG1IP PUS1 PUS10 PXMP2 PXN PYCARD PYGL RAB11FIP5 RAB15 RAB38 RABGAP1L RACGAP1 RALA RALBP1 RANGAP1 RAP2B RAPGEF3 RARG RASL11B RB1 RBFOX2 RBM47 RBMS1 RBP2 RBPMS RCAN1 RCOR3 REEP4 RELL1 RER1 RETREG3 RFC3 RGS16 RGS20 RGS3 RHOB RHOC RIN1 RIN2 RIOK3 RIPK4 RIPOR1 RNASEH2A RNF141 RNF19B RNF220 RNF38 ROBO1 RPL10 RPS27L RPS6KA1 RPS6KC1 RRAS2 RRM2 RRP12 RTKN RUNX1 RUNX2 RXRA RYK S100A14 S100A2 S100A3 S100A4 SACK1F SACK1G SAE1 SAMD4A SAMD8 SAR1A SAV1 SCHIP1 SCMH1 SCNN1B SDC1 SEC14L1 SEC14L2 SEC61A1 SEL1L SEMA3C SEMA3F SENP3 SERPINB11 SERPINB13 SERPINB3 SERPINB5 SERPINE1 SERPINF1 SESN1 SETD4 SF3B6 SFMBT2 SFN SFRP1 SGK1 SGMS1 SH3BGRL3 SH3BP4 SH3BP5 SH3GLB2 SH3TC1 SHC1 SHMT2 SIKE1 SIRPA SIVA1 SLC12A4 SLC1A4 SLC1A5 SLC20A1 SLC22A23 SLC23A2 SLC26A2 SLC27A2 SLC27A4 SLC29A1 SLC29A2 SLC2A1 SLC2A4RG SLC2A9 SLC35A2 SLC35D1 SLC38A2 SLC39A6 SLC41A3 SLC44A1 SLC48A1 SLC5A1 SLC5A3 SLC6A6 SLC7A11 SLC7A5 SLC7A6 SLC9A1 SLC9A8 SLCO4A1 SLIT2 SMAD3 SMAD5 SMAD7 SMARCA2 SMARCB1 SMG5 SMPDL3A SMTN SMYD2 SNCA SNX27 SOCS3 SORBS1 SORCS2 SORL1 SORT1 SOWAHC SOX15 SPACA9 SPAG9 SPARC SPATS2 SPATS2L SPINT2 SPNS2 SPRED2 SPRR1A SPRY4 SPSB1 SREBF2 SREK1IP1 SRF SRGAP3 SS18L1 SSH1 ST3GAL3 ST3GAL5 ST6GAL1 ST6GALNAC2 STARD4 STAT1 STAT3 STAU2 STC2 STIM1 STK10 STK16 STK17A STK24 STK39 STMN1 STOM STX6 STXBP1 SUGCT SULT1A1 SUN2 SUPT4H1 SURF4 SWAP70 SYNE2 SYNGR1 SYNJ2 SYNRG SYT8 SYTL1 SZRD1 TACC2 TACC3 TAF11 TAF15 TAGLN2 TBC1D2 TBC1D8 TBCD TBL1XR1 TCF25 TEAD2 TEAD3 TEAD4 TEF TES TFAM TGFA TGFB1 TGFB1I1 TGFB3 TGFBI TGM1 THBS1 TIMM22 TIMP3 TIPE1 TIPIN TJAP1 TJP2 TK1 TK2 TKT TLCD3A TM7SF2 TMCC1 TMEM131L TMEM135 TMEM140 TMEM216 TMEM230 TMEM254 TMEM267 TMEM268 TMEM40 TMEM45A TMF1 TMIGD1 TNC TNFAIP2 TNFRSF10B TNFRSF10C TNFRSF18 TNFRSF1A TNFSF9 TNIP1 TNK2 TNKS2 TNNT2 TNS3 TNS4 TOP1 TOP1MT TP53I3 TP63 TP73 TPM1 TPM4 TPST1 TRAF3IP2 TRAF4 TRAIP TREX2 TRIAP1 TRIM29 TRIM38 TRIP12 TRIP13 TRMT61B TRPV4 TSC2 TSKU TSPAN1 TSPAN14 TTLL1 TUBA4A TUBB TULP4 TXLNA TXN2 TXNDC17 TXNDC5 TXNIP TXNRD1 TYMS TYW1 U2AF2 UAP1 UBAP2L UBE2D2 UBE2F UBE4A UBL3 UBQLN2 UBR1 UBTD1 UCK2 ULBP2 ULK1 ULK2 UNC5B UPP1 UQCC1 USP2 USP4 UST UTP25 VANGL1 VAV3 VDR VGLL4 VPS28 VPS33B VRK1 VSNL1 WARS1 WASL WDR1 WNT4 WNT7A WNT7B WWC1 WWP1 WWTR1 XDH XPC XPNPEP1 XPO6 YARS1 YIPF3 YKT6 YWHAG ZCCHC3 ZCCHC8 ZDHHC14 ZDHHC3 ZDHHC7 ZGPAT ZMAT3 ZMAT5 ZMIZ2 ZMYND8 ZNF12 ZNF217 ZNF219 ZNF281 ZNF304 ZNF385A ZNF394 ZNF704 ZNRF2 ZWILCH
Column: supp_gks389_nar-00712-v-2012-File016.xlsx-1213_genes-Gene_Symbol
Caption: Supplementary Data

Genes (1100): ABAT ABCA1 ABCA3 ABCC2 ABCD3 ABCD4 ABCG1 ABHD6 ABR ACOT11 ACOT7 ACP2 ACSL1 ACSL3 ACTA2 ACTG2 ACTN1 ACYP2 ADAM12 ADAM8 ADCY9 ADGRG1 ADGRG6 ADH7 ADISSP ADORA2B AFF1 AGAP1 AGO2 AGRN AGRP AHCYL2 AHNAK AIFM1 AKAP12 AKAP13 AKR1B1 AKR1B10 AKT2 AKTIP ALCAM ALDH1A3 ALDH4A1 ALDH7A1 ALG5 AMIGO2 AMOT AMOTL2 ANK3 ANKFY1 ANKH ANKRA2 ANKRD2 ANKRD46 ANO1 ANTXR1 ANXA11 AOPEP APBB2 APP AQP3 ARAP3 ARHGDIB ARHGEF16 ARHGEF4 ARHGEF7 ARID5B ARL4D ARL8B ARPP19 ARVCF ASAP1 ASAP2 ASB6 ASS1 ATF3 ATG4A ATG9A ATN1 ATP10D ATP1B1 ATP5F1D ATP5MG ATP6V0A1 ATP6V1E1 AURKA AUTS2 AXL B4GALT4 BAG5 BAIAP2 BASP1 BAX BBOX1 BBX BCAR3 BCAS4 BCKDHA BCL11A BCL2L1 BCL3 BCL7A BHLHE40 BIRC3 BMAL1 BMP7 BNC1 BORA BPGM BTBD2 BTG2 BUB1B C1orf50 C2CD2 C3orf52 CA12 CADM4 CALD1 CAMK1D CAMK2B CAMK2G CAMSAP1 CAPN1 CARD10 CARS1 CASC3 CASP3 CASQ2 CAV1 CAV2 CAVIN1 CBL CBLC CBX5 CCN1 CCN4 CCNF CCNG1 CD200 CD44 CD46 CD68 CD82 CDC25C CDC42EP1 CDC42EP3 CDC7 CDH3 CDH4 CDK2AP2 CDKN1A CDKN2D CDS1 CDS2 CDT1 CEBPA CEBPG CELSR2 CENPA CENPT CENPU CEP85 CES2 CFAP20 CFLAR CHAF1A CHD3 CHRNB1 CHST15 CHST3 CIB2 CIDEA CIDEB CISH CIT CKAP2 CKB CLBA1 CLCA2 CLDN4 CLTB COBL COBLL1 COL16A1 COL18A1 COL4A2 COL7A1 COLGALT1 COMMD9 COQ4 CORO1C CPT2 CPVL CRAT CREB3L2 CRIP1 CRIP2 CRY1 CSF1 CSF2 CSF3 CSNK1G1 CSRP1 CSRP2 CTBP1 CTDSPL CTNNAL1 CTNND1 CTSH CXCL2 CYP4F3 DAAM1 DAP DAPP1 DCAF8 DCPS DCTN2 DCXR DDB2 DDHD2 DDR1 DDX11 DDX49 DDX52 DENND2B DESI1 DFFB DGKA DGLUCY DHRS1 DHX32 DLG5 DMPK DMTN DMXL1 DNAAF1 DNAJB1 DNM1L DNMT1 DNPH1 DOCK1 DOLPP1 DPP8 DRAM1 DSC2 DSC3 DSP DST DTNB DUOX1 DUSP14 DUSP3 DUSP6 DUSP7 DYRK1A DYRK3 E2F3 ECI2 ECM1 EDC4 EDEM1 EDN2 EFCAB11 EFEMP1 EFHD2 EFNA1 EFNB1 EFNB2 EGFR EGR1 EHD1 EHD2 EHD4 EHF EIF2S1 EIF3G EIF4A1 ELF3 ELOVL6 EMC3 EMC7 EMP2 ENAH ENC1 ENDOD1 EP400 EPAS1 EPB41L1 EPB41L2 EPB41L5 EPHA2 EPN3 EPPK1 EPS15L1 EPS8 ERAL1 ERBB3 ERC1 EREG ERF ERO1B ESRP1 ESS2 ETNK2 ETS1 ETV4 EVL EXOC3 EXOSC4 EXOSC7 EXOSC8 EXPH5 EXTL3 EZH2 EZR F12 F2R FABP4 FABP5 FADS1 FADS2 FAH FAM162A FAM222B FAM234B FANCE FANCI FARP1 FAS FASTKD4 FAT2 FBLN1 FBN2 FBP2 FBXW7 FCMR FDXR FEM1B FEN1 FERMT1 FEZ1 FGFBP1 FGFR2 FGFR3 FHL2 FHOD3 FJX1 FKBP10 FLNA FLNB FLOT2 FLRT2 FLVCR2 FNDC3A FOLR1 FOSL1 FOXN3 FOXO1 FOXO3 FRMD4B FRMD8 FRY FSCN1 FSTL3 FTL FUBP3 FUCA1 FXYD2 FXYD3 FXYD5 FZD6 GAA GABPB1 GADD45A GAK GALNT10 GALT GAS6 GAS7 GATB GATC GBE1 GEMIN4 GET3 GGA2 GINS2 GJB4 GJB5 GLG1 GMNN GMPR GNA12 GNA15 GNAI2 GNAL GNAQ GNG12 GNPTAB GNS GOLGA4 GPAA1 GPBP1L1 GPC1 GPD1L GPR87 GRAMD2B GRAMD4 GRB10 GRB7 GRINA GRK2 GRK5 GRK6 GRN GSE1 GSR GSTZ1 GTPBP1 GYS1 H2BC9 H4C8 HADHB HAGH HAUS4 HAUS7 HDLBP HERPUD1 HEXIM1 HIGD1A HIPK2 HIVEP2 HJURP HK1 HMMR HNRNPDL HOMER2 HOMER3 HOXC13 HPCAL1 HR HRAS HS6ST1 HSD17B12 HSF2BP HTRA1 HTT ICAM1 IDH3G IER5 IFI16 IFNGR2 IGFBP2 IL1A IL1B IL4R IL6R INAVA INHBA INPP5D INSIG2 INTS7 IP6K1 IP6K2 IQCE IQSEC1 IRF1 IRF6 IRGQ IRS2 ISG15 ISG20 ISYNA1 ITGA10 ITGA3 ITGA5 ITGA6 ITGB2 ITGB3BP ITGB4 ITGB5 ITGB6 ITPK1 ITPKB ITPR3 JAG1 JAG2 JMJD6 JUP KAT2A KATNB1 KCNG1 KCNN4 KCTD12 KCTD15 KCTD20 KDM3A KDM4B KDM6A KEAP1 KIAA0930 KIF13A KIF18B KIF23 KIFC3 KLF3 KLHDC8A KLHL2 KLK6 KRT1 KRT13 KRT14 KRT15 KRT16 KRT17 KRT7 KRT8 LAD1 LAMA3 LAMB1 LAMB3 LAMC2 LAMP1 LAPTM5 LASP1 LBH LBR LDLRAP1 LGALS3BP LGR4 LIF LIMA1 LIMK2 LIPG LLGL2 LOXL1 LPIN1 LPP LPXN LRIG1 LRP1 LRP4 LRPAP1 LRRC1 LRRK1 LSM14B LSM6 LTB4R LTB4R2 LTBP1 LTBP2 LUZP1 LY6E LYPD3 LYST MAD1L1 MANBA MAP2 MAP2K3 MAP3K20 MAP3K6 MAP3K9 MAP4K3 MAP7 MAPK6 MAPKBP1 MARF1 MARK4 MAX MBNL2 MBP MCM4 MCM5 MDC1 ME1 MEAK7 MED16 MED24 MED4 MET METTL8 MFAP5 MFSD6 MGRN1 MICAL2 MICALL1 MINDY3 MISP MLH1 MLLT11 MLXIP MMP10 MMP14 MMP28 MOCOS MPHOSPH9 MRM3 MSH2 MT1E MTHFD2 MTMR1 MTSS1 MTUS1 MXD1 MYBBP1A MYO10 MYO1D MYO5A NACC2 NASP NAV2 NCAPD2 NCK2 NCOA3 NCOA4 NCOR2 NDE1 NDRG2 NDUFV1 NEBL NECTIN1 NEDD4 NEDD4L NEMP1 NF2 NFIB NFYC NGF NGLY1 NHLRC2 NID1 NINJ1 NKAIN1 NKIRAS2 NLE1 NMI NMRK1 NMT1 NOP53 NPC1 NRG2 NRP1 NRP2 NSD2 NT5C2 NT5DC2 NUCKS1 NUDCD3 NUMA1 NUP93 NUPR1 NUTF2 NXN OAS3 OLR1 OPLAH ORC1 OSBP2 OSBPL2 OSBPL8 OSMR OSTF1 P3H4 PA2G4 PACSIN2 PAK6 PALLD PALMD PANX1 PARD3 PARD6B PARN PARP12 PATZ1 PBX3 PBXIP1 PC PCBP2 PCBP3 PCBP4 PCCA PCDH7 PCDH9 PDCD4 PDGFC PDIA6 PDPK1 PDPN PDSS2 PEA15 PEMT PEX16 PFKFB3 PFKP PGAP4 PGPEP1 PHC2 PHF20 PHGDH PHTF2 PI4K2A PIK3C2B PITPNC1 PITPNM1 PKMYT1 PKP2 PKP3 PKP4 PLA2G15 PLAAT2 PLAAT3 PLAT PLAU PLAUR PLD1 PLD3 PLEK2 PLEKHA5 PLEKHG3 PLK2 PLK3 PLOD1 PLXNA1 PLXNA2 PMAIP1 PMEPA1 PML PMM1 PNPLA3 POGLUT1 POLDIP3 POLR1G POLR2J POLR3G POU3F1 PPDPF PPFIBP2 PPL PPM1D PPP2R3A PPP5C PPRC1 PRC1 PRDM1 PRDM5 PRIM2 PRKAB1 PRKCZ PRKD2 PRNP PROCR PROS1 PRR11 PRUNE1 PSAP PSAT1 PSMD3 PSPH PSRC1 PSTPIP2 PTBP1 PTCH1 PTDSS2 PTEN PTGS2 PTK2B PTPN1 PTPN13 PTPRE PTPRF PTTG1 PTTG1IP PUS1 PXMP2 PXN PYCARD PYGL RAB11FIP5 RAB15 RAB38 RABGAP1L RACGAP1 RALA RALBP1 RANGAP1 RAP2B RAPGEF3 RARG RASL11B RB1 RBFOX2 RBM47 RBMS1 RBPMS RCAN1 RCOR3 REEP4 RER1 RETREG3 RFC3 RGS16 RGS20 RGS3 RHOB RHOC RIN1 RIN2 RIOK3 RIPK4 RIPOR1 RNASEH2A RNF141 RNF19B RNF220 RNF38 ROBO1 RPL10 RPS27L RPS6KA1 RPS6KC1 RRAS2 RRM2 RRP12 RUNX1 RUNX2 RXRA RYK S100A14 S100A2 S100A3 S100A4 SAE1 SAMD4A SAR1A SAV1 SCHIP1 SCMH1 SCNN1B SDC1 SEC14L1 SEC14L2 SEC61A1 SEL1L SEMA3C SEMA3F SENP3 SERPINB13 SERPINB3 SERPINB5 SERPINE1 SERPINF1 SESN1 SETD4 SFN SFRP1 SGK1 SGMS1 SH3BGRL3 SH3BP4 SH3BP5 SH3GLB2 SH3TC1 SHC1 SHMT2 SIKE1 SIRPA SIVA1 SLC12A4 SLC1A4 SLC1A5 SLC20A1 SLC23A2 SLC26A2 SLC27A2 SLC29A1 SLC29A2 SLC2A1 SLC2A4RG SLC2A9 SLC35A2 SLC35D1 SLC38A2 SLC39A6 SLC41A3 SLC44A1 SLC48A1 SLC5A1 SLC5A3 SLC6A6 SLC7A11 SLC7A5 SLC7A6 SLC9A1 SLC9A8 SLCO4A1 SLIT2 SMAD3 SMAD5 SMAD7 SMARCA2 SMARCB1 SMG5 SMPDL3A SMTN SMYD2 SNCA SNX27 SOCS3 SORBS1 SORL1 SORT1 SOWAHC SOX15 SPACA9 SPAG9 SPARC SPATS2 SPATS2L SPINT2 SPRED2 SPRR1A SPRY4 SPSB1 SREBF2 SREK1IP1 SRF SRGAP3 SS18L1 SSH1 ST3GAL5 ST6GAL1 ST6GALNAC2 STAT1 STAT3 STAU2 STC2 STIM1 STK10 STK16 STK17A STK24 STK39 STMN1 STOM STX6 STXBP1 SUGCT SULT1A1 SUPT4H1 SWAP70 SYNE2 SYNGR1 SYNJ2 SYNRG SZRD1 TACC2 TACC3 TAF11 TAF15 TAGLN2 TBC1D2 TBC1D8 TBCD TBL1XR1 TCF25 TEAD3 TEAD4 TEF TES TFAM TGFA TGFB1 TGFB1I1 TGFB3 TGFBI TGM1 THBS1 TIMM22 TIMP3 TIPIN TJAP1 TJP2 TK1 TK2 TKT TLCD3A TM7SF2 TMCC1 TMEM131L TMEM135 TMEM140 TMEM230 TMEM254 TMEM267 TMEM268 TMEM40 TMEM45A TMF1 TNC TNFAIP2 TNFRSF10B TNFRSF10C TNFRSF1A TNFSF9 TNIP1 TNK2 TNKS2 TNNT2 TNS3 TNS4 TOP1 TP53I3 TP63 TP73 TPM1 TPM4 TPST1 TRAF3IP2 TRAF4 TRAIP TREX2 TRIAP1 TRIM29 TRIM38 TRIP12 TRIP13 TRMT61B TRPV4 TSC2 TSKU TSPAN1 TSPAN14 TTLL1 TUBA4A TUBB TULP4 TXLNA TXN2 TXNDC5 TXNIP TXNRD1 TYMS TYW1 U2AF2 UAP1 UBAP2L UBE2D2 UBE4A UBL3 UBQLN2 UBTD1 UCK2 ULBP2 ULK1 ULK2 UNC5B UPP1 UQCC1 USP2 USP4 UST UTP25 VANGL1 VAV3 VDR VGLL4 VPS28 VPS33B VRK1 VSNL1 WARS1 WASL WDR1 WNT4 WNT7A WWC1 WWP1 WWTR1 XDH XPC XPNPEP1 XPO6 YARS1 YIPF3 YKT6 ZCCHC8 ZDHHC14 ZDHHC3 ZDHHC7 ZGPAT ZMAT3 ZMAT5 ZMIZ2 ZMYND8 ZNF12 ZNF217 ZNF219 ZNF281 ZNF304 ZNF394 ZWILCH
Column: supp_gks389_nar-00712-v-2012-File016.xlsx-MCF10A_filtered_1213-Gene_Symbol
Caption: Supplementary Data

Paper: PMC3424553 (part 3 of 4)
